Paper: PMC12198285
Gene lists read by software from the paper's tables and supplementary files (Rummagene). Names were converted to human gene symbols, whatever the organism studied; row order is not kept.

Column: 204_2025_4045_MOESM1_ESM.docx-1-TOXCAST_GENE_SYMBOL
Genes (39): IGF1, PGR, MMP9, HLA-DRA, CYP2B6, DDIT3, CYP2E1, ABCG2, ESR2, PTGER2, CYP7A1, FABP1, ESR1, UGT1A1, CXCL8, SELE, CYP1A1, CYP3A7, CD69, ABCB1, THBD, CYP3A4, NR1H4, SELP, CD40, MMP1, SULT2A1, NFKB1, NR1I3, VCAM1, VDR, CYP2C19, SLC6A2, CYP1A2, CSF1, REV3L, NR1I2, AR, ESRRA

Column: 204_2025_4045_MOESM1_ESM.docx-3-TOXCAST_GENE_SYMBOL
Genes (37): HSPA1A, NR1I2, CYP2E1, UGT1A1, PTGER2, CYP2B6, CYP1A1, CCL2, PDK4, COL3A1, AR, PPARG, CXCL8, CYP2C19, ESRRA, POU2F1, ESR1, ABCG2, NFE2L2, ABCC2, SLC10A1, CXCL10, PGR, ABCB1, THBD, NR1H4, EGFR, EGF, SLC6A3, CYP3A4, NR3C1, CYP2C9, BACE1, CYP1A2, VDR, SULT2A1, CYP2C8

Column: 204_2025_4045_MOESM1_ESM.docx-5-TOXCAST_GENE_SYMBOL
Genes (41): AR, CYP2C19, DUSP3, CYP2B6, CHRNA2, MMP9, CCL2, NR1H4, CYP2C9, MTF1, UGT1A1, CYP3A4, TSPO, NFE2L2, ABCG2, ESR2, TNF, IGF1, NR1I3, CYP1A2, PDK4, SLC6A2, CYP2E1, ESR1, PPARG, ESRRA, HTR7, NR1I2, PGR, PEG10, EGF, PTGER2, SLC6A3, CYP1A1, PLAUR, MMP13, CYP2D6, MMP2, VDR, CYP7A1, ABCB1

Column: 204_2025_4045_MOESM1_ESM.docx-7-TOXCAST_GENE_SYMBOL
Genes (35): TSPO, ESRRA, TP53, CYP2D6, IL2, CYP2C19, SLC6A3, PLAUR, COL3A1, PTGER2, HLA-DRA, SELE, IL6, CD38, IL1A, CCL2, CCL26, IL17A, NR1H4, HSF1, NR1I2, NR1I3, TIMP2, NR3C1, TNF, AR, IL17F, SLC6A2, VCAM1, PGR, VDR, THBD, REV3L, CD69, PPARG

Column: 204_2025_4045_MOESM1_ESM.docx-9-TOXCAST_GENE_SYMBOL
Genes (29): AR, IL17F, ESRRA, TIMP2, PLAU, IL2, HLA-DRA, LDLR, MMP9, CD40, MMP1, PGR, IL17A, CXCL8, CYP2C18, PTGER2, HSF1, REV3L, CYP2C19, THBD, SERPINE1, CCL2, PPARG, CD38, NR1I2, NR1H4, CD69, IL6, IL1A

Column: 204_2025_4045_MOESM1_ESM.docx-11-TOXCAST_GENE_SYMBOL
Genes (28): TSPO, PGR, CYP2B6, HLA-DRA, VDR, AR, NR1I3, THBD, BACE1, CSF1, NR1I2, THRB, COL3A1, EGFR, CXCL8, UGT1A1, CYP3A7, IL6, TUBA1A, CYP1A1, PTGER2, NFE2L2, CYP1A2, PPARG, CYP2E1, ESR1, CD69, CYP3A4
